Paper: PMC12518348 (part 6 of 7)
Gene lists read by software from the paper's tables and supplementary files (Rummagene). Names were converted to human gene symbols, whatever the organism studied; row order is not kept.

Column: Table12.xlsx-SM_MM3-Unnamed_0
Genes (1349): AAMDC, ABCA4, ABCB1, ABCB4, ABCC2, ABHD17C, ABHD6, ABI3BP, ABRACL, ACHE, ACKR1, ACOT1, ACOT2, ACSF2, ACTA1, ACTC1, ACTG2, ACVR1C, ADAM12, ADAMTS12, ADAMTS14, ADAMTS17, ADAMTS19, ADAMTS3, ADAMTS4, ADAMTS8, ADARB2, ADCY5, ADD2, ADGRA1, ADGRB2, ADGRD1, ADIPOQ, ADIRF, ADSS1, AFF3, AGMAT, AGTR2, AHDC1, AHNAK2, AIF1, AJM1, AK3, ALAS2, ALB, ALDH1L1, ALDH2, ALDH3B1, ALDH4A1, ALDOA, ALPK2, AMER2, AMIGO3, AMOT, ANGPT1, ANGPT2, ANGPTL4, ANKH, ANKRD1, ANKRD2, ANKRD23, ANKRD36B, ANKRD36C, ANKRD50, ANKRD63, ANKRD9, ANLN, ANPEP, AOC3, APBB1IP, APCDD1, APLN, APOBEC3C, AQP3, AQP9, AREG, ARHGAP11A, ARHGAP20, ARHGEF10L, ARHGEF16, ARHGEF19, ARHGEF28, ARID3A, ARID5A, ARPP21, ARSI, ARSJ, ASB2, ASB9, ASGR1, ASIC1, ASPM, ASPN, ASS1, ASTN1, ATP1A2, ATP1B1, ATP2A1, ATP2B2, ATP5IF1, ATP5MC1, ATP6V1C2, ATP6V1G2, AURKB, AVPI1, AZIN2, AZU1, B3GALT2, B3GALT5, B3GNT7, BAMBI, BBS12, BCAT1, BCL11A, BCL11B, BCL2L2-PABPN1, BDKRB2, BGN, BLM, BMF, BNC1, BOK, BRCA2, BRICD5, BST2, BTK, BUB1, BUB1B, BZW2, C11orf21, C12orf75, C17orf100, C17orf67, C19orf81, C1QA, C1QB, C1QTNF1, C2CD3, C2CD4B, C3orf52, C3orf70, C4orf54, C6orf136, C9orf72, CA10, CA12, CA2, CA3, CA9, CACNA1E, CACNA1G, CACNA2D3, CACNB2, CADPS, CALHM5, CAMK2B, CAMK2G, CAMK4, CAPG, CARM1, CARNS1, CASKIN1, CASQ1, CASTOR1, CASZ1, CAVIN3, CCDC102B, CCDC141, CCDC190, CCDC3, CCDC80, CCL21, CCN3, CCNA2, CCNB1, CCNB2, CCNE1, CCNE2, CD101, CD177, CD300E, CD4, CD68, CD72, CD84, CD86, CDC20, CDC6, CDCA2, CDCA3, CDCA5, CDCA8, CDCP1, CDH22, CDH4, CDHR5, CDK1, CDK18, CDK20, CDK3, CDK5R1, CDKN3, CDT1, CDYL2, CEACAM1, CEBPA, CEBPG, CELSR2, CENPK, CENPU, CEP15, CEP55, CES4A, CFAP107, CFAP251, CFAP91, CFB, CGB7, CGNL1, CHAC1, CHAF1B, CHDH, CHEK1, CHL1, CHMP1B, CHRFAM7A, CHRM2, CHRNA4, CHRNG, CHST2, CHURC1-FNTB, CIART, CIDEC, CILP, CIMIP2B, CIP2A, CIT, CITED2, CKAP2L, CKB, CKM, CKMT2, CLBA1, CLDN10, CLDN11, CLDN5, CLEC16A, CLIC5, CLSTN2, CMTM1, CNR1, CNTFR, CNTN3, CNTN5, CNTNAP2, CNTNAP4, COL12A1, COL19A1, COL21A1, COL22A1, COL3A1, COL4A3, COL4A4, COL5A2, COL5A3, COL6A6, COQ8A, COX7A1, COXFA4, CPA3, CPEB4, CPLANE2, CPVL, CR1, CRABP1, CRABP2, CRACD, CRIPTO, CRISPLD1, CRLF1, CRP, CRY2, CRYAB, CSDC2, CSF1R, CSF3, CSPG4, CTSC, CTSG, CX3CL1, CXCL1, CXCL13, CXCL8, CXXC4, CYCS, CYP1A1, CYP27C1, CYP2E1, CYP3A4, CYP3A7, CYP4F3, CYS1, DAAM2, DAB1, DBP, DCHS2, DCLK1, DCX, DCXR, DDIT4L, DDTL, DEFA1, DEFA1B, DENND2D, DEPDC1, DEPDC1B, DGAT2, DGKB, DGKI, DHCR24, DHFR, DHRS7C, DIAPH3, DIO3, DIPK1C, DKK2, DLGAP1, DLGAP5, DMGDH, DNAAF9, DNAH11, DNAH14, DNAH2, DNAH6, DNAH8, DNALI1, DNMT3B, DOCK10, DOK1, DOK7, DPF3, DPT, DPY19L2, DPYSL5, DRC3, DSC3, DSP, DUSP4, DUSP6, DUSP7, DYRK1B, E2F2, E2F7, E2F8, ECH1, ECHDC3, ECI1, EDA2R, EDIL3, EDN1, EDN3, EEF1A2, EFEMP1, EFNA5, EFNB3, EFR3B, EGFL6, EGR1, EHD1, EIF5A2, EIF5AL1, ELL2, ELMOD1, ELN, EMILIN2, ENO3, EPB41L3, EPB41L4A, EPB42, EPS8L2, ERFE, ERRFI1, ERV3-1, ESCO2, ESM1, ESPL1, ESPNL, ESR1, ETNK2, ETV4, EVA1A, EXO1, EXTL1, EYA1, F13A1, F2, FABP1, FAM111B, FAM117A, FAM131A, FAM161A, FAM171A2, FAM184B, FAM240A, FAM240C, FAM86B1, FANCA, FANCB, FANCD2, FASN, FBN2, FBP2, FBXL22, FBXO27, FBXO5, FCGBP, FCGR1A, FCGR3B, FCHSD1, FCN1, FER1L6, FGF10, FGF11, FGF12, FGF14, FGF6, FGF7, FGF9, FGFR4, FGL1, FHL1, FJX1, FLG, FLG2, FLNC, FLVCR2, FMO2, FN1, FN3K, FNDC1, FOLR2, FOS, FOSB, FOXC2, FOXD1, FOXM1, FOXO6, FPR3, FSTL4, FUOM, FXYD2, FZD2, G6PC1, GAB2, GABRB3, GADD45B, GADD45G, GADL1, GALNT5, GALNTL6, GATA4, GATA6, GC, GCHFR, GCK, GDNF, GGACT, GGT6, GGT7, GGTA1, GIMAP1-GIMAP5, GIPR, GJA3, GJA5, GLIPR1, GNMT, GNRH1, GOLGA8B, GOT1, GOT2, GPC5, GPC6, GPER1, GPR153, GPR37, GPR61, GPR63, GPR88, GPRASP3, GPRC5A, GRAMD1C, GRB14, GREM1, GREM2, GRIA4, GRIK1, GSDME, GSG1, GSTM1, GSTM2, GSTM4, GTSE1, GYG2, GYPA, H1-5, H2AC11, H2AC12, H2AC13, H2AC14, H2AC15, H2AC16, H2AC17, H2AC4, H2AC7, H2BC10, H2BC11, H2BC12, H2BC12L, H2BC13, H2BC14, H2BC17, H2BC18, H2BC3, H2BC6, H2BC7, H2BC9, H3C1, H3C10, H3C11, H3C12, H3C13, H3C14, H3C15, H3C4, H3C6, H3C7, H3C8, H4C1, H4C11, H4C13, H4C14, H4C2, H4C9, HABP2, HADHB, HAMP, HAS2, HBA1, HBA2, HBB, HBG1, HBG2, HCFC1R1, HCN1, HDAC4, HELLS, HEMGN, HEPH, HES4, HES6, HHEX, HHIP, HJURP, HLA-DRB5, HMGCS2, HMOX1, HOGA1, HOXA13, HOXA5, HPCAL4, HPD, HPGD, HPGDS, HPX, HR, HROB, HS6ST1, HSD17B14, HSPA6, HSPB6, HSPB7, ICAM1, ICOSLG, ID2, ID4, IDH2, IDH3A, IDI1, IFFO2, IFI27, IFI44, IFI44L, IFIT1, IFIT2, IFNAR2-IL10RB, IGF2BP1, IGFBP1, IGFL4, IGSF1, IGSF22, IGSF6, IKBKE, IL17B, IL18R1, IL1RN, IL24, IL2RG, IL31RA, IL32, IL33R, IL6, INHBA, INKA1, INPP4B, INS-IGF2, INSRR, INSYN1, INTS6L, IQCJ-SCHIP1, IQGAP3, IQSEC3, IRAK2, IRF4, IRF7, IRF8, ITGA11, ITGA4, ITGBL1, ITIH1, JAG2, JAKMIP2, JPH1, JPH2, KATNAL2, KCNA5, KCNAB1, KCNE3, KCNIP2, KCNJ12, KCNJ3, KCNQ3, KCNQ5, KCNT2, KCTD12, KCTD17, KIAA1549L, KIF11, KIF14, KIF15, KIF18A, KIF1A, KIF20A, KIF21A, KIF24, KIF26B, KIF2C, KIF4A, KLF10, KLF13, KLF4, KLF6, KLHL25, KLHL30, KLHL35, KNL1, KRT1, KRT31, KSR2, KY, L3MBTL4, LAD1, LAMC3, LANCL3, LBH, LBHD1, LCN10, LDAH, LDB3, LDHD, LEAP2, LEF1, LGI1, LGR5, LGR6, LHFPL2, LIF, LILRB4, LIMS4, LINGO1, LINGO2, LIPG, LIX1, LLGL2, LMNB1, LMO3, LOXL1, LOXL3, LPAR4, LRATD1, LRFN5, LRP8, LRRC27, LRRC34, LRRC37A3, LRRC3B, LRRN3, LST1, LTK, LY6H, LYVE1, MADCAM1, MAF, MAFA, MAGED4B, MALSU1, MAMSTR, MAOA, MAP1B, MAP1LC3A, MAP2K3, MAP3K7CL, MAPK4, MAPT, MAT1A, MB, MBOAT2, MC4R, MCM10, MDFI, MDH1, MDK, MED12L, MELK, METTL21C, MEX3A, MFAP2, MFHAS1, MFN2, MGP, MGST1, MID1, MIEF2, MINAR1, MISP3, MKI67, MLC1, MLLT11, MLLT3, MMP23B, MMP9, MMRN1, MN1, MOSPD1, MPO, MPP3, MPV17L, MRC1, MRC2, MROH6, MRPL19, MRPS12, MS4A4A, MSI1, MT1A, MT1G, MTARC1, MTCL1, MTCP1, MTUS2, MUC19, MX2, MXD3, MYBL2, MYBPC3, MYBPH, MYCL, MYH1, MYH11, MYH2, MYH4, MYH7, MYL1, MYL10, MYL11, MYL2, MYL3, MYL4, MYLK2, MYLK4, MYMK, MYMX, MYO5B, MYO7B, MYOC, MYOD1, MYOM2, MYORG, MYOT, MYOZ1, MYOZ3, N4BP3, NABP1, NAV2, NCAPG, NCAPH, NCKAP5, NCS1, NDUFA9, NDUFS1, NDUFS7, NDUFS8, NEBL, NEIL3, NEU4, NKAIN1, NKAIN2, NKAIN4, NKD2, NKX2-5, NLGN4X, NLRC5, NMNAT2, NMRK2, NNAT, NOCT, NOS1, NOS1AP, NPIPA7, NPIPA8, NPIPB15, NPL, NPPA, NPPB, NPR3, NPY, NPY1R, NR4A3, NRGN, NRK, NRXN3, NSUN7, NT5C1A, NTNG1, NTRK3, NUDT11, NUDT4B, NUF2, NXPH2, OAS2, OAS3, OCA2, OGN, OIP5, OLFM2, OLFML3, OMD, ONECUT2, OPCML, OR1D2, ORC1, OSGIN1, OSTN, OTUD7A, OTULINL, OXER1, P2RX1, P2RY2, P3H2, PADI2, PAFAH2, PAH, PALD1, PALMD, PAPLN, PAQR4, PARM1, PARP9, PARPBP, PASK, PAX1, PBK, PCARE, PCDH20, PCDH8, PCK1, PCLAF, PCLO, PCNT, PCOLCE, PCYT1B, PDCD1LG2, PDE1C, PDE4D, PDE6B, PDE8B, PDLIM5, PDZD4, PDZD7, PEBP4, PEDS1, PER3, PERM1, PERP, PEX11A, PFKP, PGAM2, PGF, PGM1, PGP, PHACTR1, PHACTR3, PHF24, PHLDA1, PHPT1, PI15, PIK3CD, PIP4K2A, PKD1L1, PKHD1, PKM, PLAAT5, PLAC9, PLCB2, PLCD3, PLEKHA2, PLEKHF1, PLEKHG4, PLIN1, PLIN4, PLK1, PLK4, PLN, PLPP7, PLPPR4, PNCK, PNMA6A, PNPLA3, POLA2, POLQ, POPDC2, POSTN, POU2AF3, POU3F1, PPARGC1B, PPDPFL, PPM1E, PPM1J, PPP1R14C, PPP1R1A, PPP1R1B, PPP1R27, PPP1R3B, PPP1R3C, PPTC7, PRCD, PRDM6, PREB, PRELP, PRKAR1B, PRKAR2A, PRKAR2B, PRND, PROM2, PRR32, PRR33, PRSS12, PRSS53, PRTN3, PRUNE2, PRXL2A, PSAT1, PSEN2, PSORS1C1, PSRC1, PTCH2, PTGDR2, PTGER2, PTGER3, PTGFR, PTGS2, PTN, PTPRQ, PTPRT, PTTG1, PTX3, PVALB, PVALEF, PWP2, PWWP2B, PYCARD, PYGL, PYGM, QPRT, RAB20, RAB3A, RAB42, RAD51, RAD54L, RAD9B, RALGPS1, RALGPS2, RAMACL, RAMP1, RANBP6, RAP1GAP2, RASA4, RASA4B, RASD1, RASL11B, RBP4, RCBTB2, RCN1, RCSD1, REEP2, REPS2, RET, RETSAT, RFLNB, RFTN2, RGPD1, RGR, RGS1, RGS16, RGS2, RGS6, RGS7BP, RGS9BP, RHOD, RHPN1, RIMBP2, RIMKLA, RIPK3, RIPOR2, RMI2, RNASE1, RNF207, ROBO1, ROBO2, RPH3AL, RPL22L1, RPL3L, RPRM, RRM2, RTKN2, RTL9, RTN4RL1, RUBCNL, RYR2, S100A1, SACK1D, SACK1H, SAMD13, SAMD14, SAMD5, SBK1, SCD, SCIN, SCN11A, SCN1B, SCN3B, SCN4A, SCT, SCUBE1, SDCBP2, SDK2, SEC14L2, SEMA3D, SEMA4D, SEMA5B, SEMA6D, SEPTIN4, SERPINE1, SERPINE2, SFRP2, SFRP5, SGIP1, SGMS2, SH2B2, SH2D4A, SH3BP5, SH3GL3, SH3PXD2B, SHANK1, SHCBP1, SHISA2, SHISA3, SHISA6, SHISAL1, SHKBP1, SHROOM3, SHTN1, SIDT1, SIGLEC14, SIK1, SIM2, SKA3, SLC14A2, SLC15A2, SLC16A1, SLC16A14, SLC16A3, SLC16A6, SLC16A9, SLC20A1, SLC22A3, SLC22A4, SLC24A2, SLC24A3, SLC25A11, SLC25A20, SLC25A21, SLC25A25, SLC25A30, SLC25A34, SLC25A35, SLC25A4, SLC25A42, SLC29A4, SLC2A1, SLC2A5, SLC35E4, SLC38A5, SLC41A1, SLC41A2, SLC44A3, SLC44A5, SLC4A1, SLC4A3, SLC5A3, SLC66A2, SLC6A13, SLC7A14, SLC8A1, SLC9B1, SLIT3, SLITRK4, SLITRK6, SLX4IP, SMAD3, SMAD6, SMAD9, SMCO1, SMIM5, SNAI1, SNAI2, SNCA, SNN, SOCS7, SP5, SPA17, SPAG5, SPATC1L, SPC24, SPEF2, SPEG, SPHK1, SPHKAP, SPIDR, SPIN2A, SPOCK1, SPP1, SPTA1, SPTBN2, SPTBN4, SPTBN5, SPTSSA, SRL, SRPX2, ST6GAL2, ST6GALNAC2, ST8SIA2, ST8SIA6, STAB2, STAC, STARD4, STARD5, STAT4, STBD1, STC2, STIL, STK17B, STK32A, STK32B, STMN1, STON1-GTF2A1L, STRIT1, SULT1A4, SULT1E1, SUSD4, SYCP2, SYNDIG1, SYNJ2BP-COX16, SYPL2, TACC3, TAFA2, TAFA4, TAS1R1, TAS1R3, TAT, TBC1D22B, TBC1D3L, TBX15, TBX20, TBX4, TBX5, TCEAL7, TCF7, TCN2, TECR, TEKT3, TEN1, TENM4, TENT5C, TEX14, TEX2, TF, TFCP2L1, TFEC, TFR2, TFRC, TG, TGFB1I1, THBS4, THRSP, THY1, TIAM1, TICRR, TK1, TKTL1, TMCC2, TMEM119, TMEM120B, TMEM130, TMEM132B, TMEM132C, TMEM169, TMEM17, TMEM200A, TMEM255A, TMEM26, TMEM269, TMEM59L, TMEM70, TMEM81, TMEM8B, TMOD4, TMSB15B, TMX4, TNFAIP3, TNFAIP6, TNFAIP8, TNFRSF6B, TNMD, TNN, TNNC1, TNNI2, TNNT1, TNNT2, TOGARAM2, TOP2A, TOP6BL, TOX3, TP53I3, TP53INP2, TPD52L1, TPM1, TPM2, TPPP, TPPP3, TPRG1, TPSAB1, TPSB2, TRABD2B, TRAF3IP3, TRAM1L1, TRARG1, TRHDE, TRIM36, TRIM58, TRIM63, TRIM7, TROAP, TRPC1, TRPV3, TSPAN33, TSPAN8, TSPAN9, TTC39A, TUBA1A, TUBA8, TWIST1, TWIST2, TYMS, UBE2C, UBE2QL1, UBTD1, UCHL1, UCP3, UGT3A1, UNC13C, UPB1, UQCC4, UQCRFS1, USH1C, USH2A, USP2, USP44, UTY, VAT1L, VCAN, VEGFA, VGLL2, VILL, VIM, VIPR1, VIT, VSIG4, VWCE, WDR86, WFIKKN2, WNK2, WNT11, WNT3, WNT9A, XAF1, XPNPEP2, YIPF7, YPEL1, ZAP70, ZBTB7B, ZC2HC1A, ZC2HC1C, ZC3H12A, ZFP69, ZNF117, ZNF257, ZNF280B, ZNF385A, ZNF385D, ZNF404, ZNF462, ZNF488, ZNF497, ZNF540, ZNF730, ZNF750, ZNF763, ZNF831, ZWINT

Column: Table12.xlsx-SM_PL-Unnamed_0
Genes (1158): ABCA4, ABCB4, ABCG1, ABRACL, ACACB, ACKR1, ACSL1, ACSL4, ACSL6, ACSM5, ACSS1, ACTA2, ACTC1, ACTG2, ACTN3, ADAM12, ADAMTS17, ADAMTS3, ADAMTS4, ADAMTS7, ADAMTS9, ADARB2, ADCY1, ADCYAP1, ADGRA1, ADGRD1, ADH1C, ADIPOQ, ADM, ADM5, ADORA2A, ADORA3, ADRA1D, AEN, AGMAT, AGTRAP, AHSG, AIF1, AK5, AKR1C1, ALAS2, ALDOB, ALOX15B, ALOX5AP, ALPK2, AMBP, AMIGO3, AMOT, AMPD3, ANGPTL4, ANKDD1A, ANKRD1, ANKRD2, ANKRD23, ANKRD35, ANLN, AOC2, AOX1, AP5B1, APBA1, APOA1, APOA2, APOBEC2, APOC2, APOC3, APOLD1, AQP3, AQP4, AREG, ARG2, ARHGAP11A, ARHGAP8, ARHGEF16, ARHGEF28, ARID5B, ARL4A, ARL4C, ARMCX4, ARRDC2, ARRDC3, ART1, ASB11, ASB12, ASB14, ASB15, ASB18, ASB5, ASB9, ASGR1, ASPG, ASPM, ASPNAT, ATAD2, ATF3, ATP10A, ATP1A1, ATP1B4, ATP2B2, ATP6V1C2, ATP6V1G2, AURKB, AVPR2, AZIN2, B3GALT2, B3GNT7, B4GALNT3, BCAS1, BCL11A, BCL11B, BDKRB2, BFAR, BHLHE41, BIRC3, BLM, BMF, BMP2, BMP8B, BOK, BRCA2, BRICD5, BTG2, BTK, BUB1B, C13orf46, C14orf180, C1QA, C1QB, C1QC, C1QTNF1, C1orf198, C1orf54, C1orf74, C1orf87, C2CD3, C2CD4B, C3, C3orf52, C3orf70, C4orf54, C7, C8G, C9orf72, CA10, CA14, CA3, CA4, CACNA1E, CACNA1S, CACNA2D3, CACNB2, CADM3, CAMK4, CAPN6, CARS1, CASQ1, CASS4, CATSPERB, CATSPERE, CAV3, CBARP, CBLB, CBS, CCDC68, CCDC71L, CCDC8, CCDC80, CCL2, CCN1, CCN2, CCN4, CCN5, CCNA2, CCNB2, CCNE2, CD163, CD164, CD177, CD209, CD300A, CD4, CD55, CD93, CDC20, CDC25A, CDCA3, CDCA5, CDCA7, CDCA8, CDH22, CDK1, CDKN1A, CDNF, CDT1, CDYL2, CEBPB, CEBPD, CENPE, CENPF, CENPU, CEP15, CEP55, CERS3, CES4A, CFAP91, CFB, CHAC1, CHAD, CHAF1B, CHI3L1, CHMP1B, CHRNA4, CHST1, CHST15, CHST2, CHST3, CHSY3, CIART, CIDEC, CIITA, CILP, CILP2, CIROZ, CKAP2L, CLCN1, CLDN1, CLDN11, CLDN19, CLDN5, CLEC16A, CLIC4, CNKSR2, CNNM4, CNR1, CNTN3, CNTN5, CNTNAP2, COL11A1, COL11A2, COL21A1, COL24A1, COL2A1, COL3A1, COL4A4, COL6A6, COL8A2, COL9A1, COL9A2, COTL1, COX6A2, CPB1, CPM, CRABP1, CRABP2, CRACD, CRIPTO, CRTAC1, CSDC2, CSF3, CSMD1, CSRNP1, CSRP3, CTSB, CX3CL1, CX3CR1, CXCL1, CXCL13, CXCL2, CXCL3, CXCL8, CYP19A1, CYP3A4, CYP3A7, CYP4F3, CYTIP, DAB1, DAPK2, DCAF4, DCX, DDIT4, DDIT4L, DDN, DDX60, DEFA1B, DENND2D, DEPDC1, DEPDC1B, DEPDC4, DGKG, DHCR24, DHH, DHRS7C, DIAPH3, DIPK1B, DISP2, DLGAP5, DNAH8, DNAJB9, DNAJC25-GNG10, DNAJC5B, DNM1, DOK7, DPP3, DPYSL5, DRC3, DUSP1, DUSP10, DUSP23, DUSP4, DUSP5, DYNLT3, DYRK1B, E2F2, E2F3, E2F7, ECHDC3, EDN1, EDN3, EFR3B, EGR1, EGR2, EGR3, EIF1AY, EIF2AK3, EIF3CL, ELFN2, ELL2, EN2, ENC1, ENDOD1, ENPP6, EPB42, EPS8L2, ERRFI1, ESPL1, ESR1, ESRRB, ETV4, EVA1C, EXO1, EXOC3L1, EXTL1, F11R, F13A1, F3, FAABTP, FABP3, FADS1, FAM110A, FAM111B, FAM171A2, FAM184B, FAM219A, FAM227A, FAM240A, FAM78A, FAM78B, FANCB, FANCI, FBN2, FBN3, FBP2, FBXO10, FBXO32, FBXO40, FBXO5, FCER1G, FCGBP, FCGR2A, FCGR2B, FCN3, FER1L6, FGA, FGB, FGF18, FGF6, FGG, FJX1, FKBP5, FLG, FLT1, FLVCR2, FMN1, FMO1, FN1, FNDC4, FOS, FOSB, FOSL2, FOXC2, FOXD1, FOXO1, FOXO3, FOXO6, FPGT-TNNI3K, FPR1, FPR3, FRMD8, FSBP, FSD2, FXYD2, G6PC1, GAB2, GABARAPL1, GADD45A, GADD45B, GADD45G, GADL1, GALNT18, GALNT6, GALNTL6, GAS2, GASK1A, GBP3, GBP4, GCK, GDF15, GDF7, GDNF, GDPGP1, GEM, GFOD1, GGT5, GIMAP1-GIMAP5, GLDN, GNA15, GNMT, GOLGA8A, GOLGA8B, GPAM, GPD1, GPM6B, GPNMB, GPR153, GPR183, GPR37, GPR88, GPRC5A, GRAP2, GRB14, GREB1, GREM1, GREM2, GRIA1, GRIA4, GRIK2, GRIN2C, GRIN3A, GSC, GSDMC, GSG1, GTSE1, GYG2, GYPA, H1-5, H2AC11, H2AC12, H2AC13, H2AC14, H2AC16, H2AC17, H2AC4, H2AC7, H2BC10, H2BC11, H2BC12L, H2BC13, H2BC14, H2BC17, H2BC3, H2BC6, H2BC7, H2BC9, H3C10, H3C11, H3C12, H3C13, H3C14, H3C15, H3C4, H3C6, H3C7, H3C8, H4C1, H4C13, H4C14, H4C9, HBA1, HBA2, HBB, HBEGF, HBG1, HBG2, HCN1, HECW1, HEMGN, HEPH, HERC5, HERC6, HES6, HEY1, HIF1A, HILPDA, HJURP, HJV, HK2, HLA-DMA, HLA-DOA, HLA-DQA1, HLA-DRB5, HMGB3, HMGCS2, HMMR, HPGD, HPN, HPX, HR, HS3ST3B1, HSD11B1, HSD17B2, HSPA6, HTATIP2, HTRA3, ICAM1, ID4, IDI2, IER5, IFI27, IFI27L2, IFIT1, IFITM10, IFITM2, IGFBP1, IGFBP5, IGFBP7, IGSF22, IL17B, IL18R1, IL1R1, IL1R2, IL1RN, IL24, IL2RB, IL2RG, IL31RA, IL33R, IL6, IL6R, INHBB, INHBE, INKA1, IP6K3, IQCJ-SCHIP1, IQGAP3, IRAK1, IRAK2, IRAK3, IRF4, IRX5, ITGA11, ITGA4, ITGA5, ITGA8, ITGB4, ITGBL1, ITIH3, ITPKA, ITPKC, ITPRIP, JADE3, JUN, JUNB, KBTBD11, KBTBD13, KCNA5, KCNB1, KCNC3, KCND2, KCND3, KCNH1, KCNJ12, KCNJ14, KCNK3, KCNQ4, KCNS3, KDM5D, KERA, KIAA0513, KIAA1549L, KIF11, KIF14, KIF15, KIF18A, KIF18B, KIF19, KIF20A, KIF24, KIF2C, KIF4A, KIFC1, KIT, KLF15, KLF4, KLF6, KLF9, KLHL21, KLHL30, KLHL31, KLHL4, KNL1, KRT1, KRT5, KY, LAD1, LAMC2, LANCL3, LAYN, LCN2, LDHD, LDLR, LEF1, LEFTY2, LENG9, LFNG, LGR6, LINGO2, LIPE, LIPG, LIX1, LLGL2, LONRF2, LPIN1, LPL, LRG1, LRP8, LRRC30, LRRC37A3, LRRC4, LRRC66, LSAMP, LSMEM1, LSR, LST1, LTK, LY6G5C, LY6H, LYSMD2, LYVE1, MADCAM1, MAFF, MAMDC4, MAMSTR, MAP2K3, MAP3K14, MAP3K6, MAP6D1, MARCO, MAT1A, MC4R, MCM10, MCTP1, ME1, MEF2B, MELK, METTL21C, MEX3A, MFSD12, MFSD2A, MGAM, MICAL2, MIDN, MIEF2, MINAR1, MKI67, MKNK2, MKRN3, MKX, MLLT11, MLPH, MME, MMP19, MMRN1, MPP7, MPPED2, MPZ, MPZL2, MRC1, MROH7, MSC, MST1R, MT1A, MT1E, MT1G, MT1M, MT1X, MT2A, MTCL1, MTCP1, MTFP1, MTHFD1L, MTMR11, MUC19, MUC20, MYADML2, MYBL2, MYC, MYCL, MYH6, MYL2, MYL4, MYLK2, MYMK, MYOZ1, MYOZ3, N4BP3, NAMPT, NCAPG, NCAPH, NCEH1, NCMAP, NCS1, NEDD9, NEK2, NELL1, NEU4, NFATC2, NFIL3, NFIX, NFKBIA, NFKBIZ, NHLRC1, NKAIN1, NKAIN2, NKAIN4, NKD2, NLGN4X, NLGN4Y, NMNAT2, NNAT, NNMT, NOD2, NPIPA8, NPPB, NPR3, NPTX1, NPTX2, NPY, NR4A1, NR4A3, NRCAM, NSMF, NTRK3, NUF2, NUTM2B, NWD1, NXPH2, OCA2, OIP5, OIT3, OPN3, ORC1, OSMR, OTOF, OTUD1, OTULINL, OXTR, P2RX1, P2RY1, P2RY2, P4HA1, P4HA3, PAH, PALMD, PAPPA2, PAQR6, PARP10, PARPBP, PBK, PCARE, PCBP3, PCDH20, PCLAF, PCLO, PDE4C, PDE8B, PDGFA, PDK4, PDLIM1, PDP1, PDPN, PEBP4, PENK, PER1, PFKFB3, PGAM2, PGF, PHC2, PHF24, PHLDA1, PI15, PIM1, PIM3, PIMREG, PIPOX, PITX1, PKD1L1, PKHD1, PLA1A, PLA2R1, PLCD4, PLEKHH1, PLK1, PLK3, PLK4, PLPPR4, PLTP, PLXNA4, PNP, POLA2, POR, POU2AF2, PPDPFL, PPM1E, PPM1L, PPP1R3A, PPTC7, PRC1, PRDM1, PRG4, PRKCD, PRL, PRND, PRODH, PROSER2, PRR16, PRR32, PRR33, PRSS53, PSMD8, PSME4, PSORS1C1, PTGER3, PTGS2, PTP4A1, PTPN7, PTPRT, PTTG1, PTX3, PWP2, PYGM, RAB20, RAB3A, RAB6B, RAB8B, RAD51, RAD54L, RALGPS2, RANGAP1, RAP1GAP2, RARRES1, RASA4B, RASD1, RASGRP3, RASSF4, RCN1, RCSD1, RELT, REXO2, RFX2, RGPD1, RGR, RGS1, RGS11, RGS16, RGS2, RHOB, RHOU, RNASE2, RND1, RND2, RND3, RPGR, RPH3AL, RPL17-C18orf32, RPL22L1, RPRM, RRM2, RTKN2, RTL9, RUMY1, S100A12, S1PR1, S1PR3, SAA1, SAA2, SACK1D, SACK1G, SAMD14, SAMSN1, SAP30, SAT1, SBK1, SBNO2, SCAMP5, SCN11A, SCN1B, SCN5A, SCT, SCX, SDC4, SDCBP2, SEC14L2, SELE, SELENOS, SEMA6C, SERPINA3, SERPINA5, SERPINE1, SERPINE2, SERPINF2, SERTAD4, SESN2, SEZ6L2, SH2B2, SH3BP4, SH3RF1, SH3RF3, SH3TC1, SHANK1, SHANK2, SHCBP1, SHISA3, SHISA4, SHISA6, SIGLEC14, SIGLEC9, SIM2, SKA3, SLA, SLAIN1, SLAMF1, SLC11A1, SLC14A1, SLC16A12, SLC16A3, SLC16A6, SLC16A9, SLC19A2, SLC1A3, SLC20A1, SLC22A23, SLC22A5, SLC24A2, SLC25A18, SLC25A25, SLC25A33, SLC29A4, SLC2A3, SLC2A4RG, SLC31A2, SLC39A14, SLC43A2, SLC47A1, SLC4A1, SLC66A2, SLC7A5, SLC7A8, SLCO1A2, SLCO4A1, SLITRK4, SLITRK6, SLPI, SMAD6, SMAD7, SMAD9, SMAP2, SMCO1, SMIM3, SMIM5, SMOX, SNAI1, SNAI2, SNCA, SNX31, SOCS3, SOHLH2, SORCS2, SOX15, SP5, SPAG5, SPATA2L, SPC24, SPHK1, SPHKAP, SPMIP1, SPON1, SPP1, SPRED3, SPSB1, SPSB4, SPTA1, SPTBN2, SPTBN5, SPX, SREBF1, SRGN, SRSF12, ST3GAL1, ST6GALNAC3, ST8SIA2, ST8SIA6, STARD5, STAT4, STC1, STIL, STIMATE-MUSTN1, STK17A, STK17B, STK32B, STON1, STRIT1, SULT1E1, SUSD2, SUSD5, SYT6, TAL2, TBC1D1, TBC1D3, TBC1D3C, TBX4, TCF7, TCIM, TCN2, TCP10L, TEC, TENT5C, TFCP2L1, TFEC, TFRC, TGIF1, TGM2, THBS1, THRSP, THSD7B, THSD8, THY1, TICAM2, TICRR, TIGD4, TIPARP, TIPE3, TK1, TLL1, TLL2, TLR2, TMEM132B, TMEM132C, TMEM140, TMEM150A, TMEM158, TMEM178A, TMEM178B, TMEM40, TMEM52, TMEM74, TMIGD3, TMSB4X, TNFAIP3, TNFAIP6, TNFRSF10B, TNFRSF6B, TNFSF10, TNMD, TNN, TNNC2, TNNI3, TNNT2, TNNT3, TOGARAM2, TOP2A, TOX3, TP53I3, TPM4, TPPP3, TPSAB1, TPSB2, TPX2, TREX1, TRIM36, TRIM58, TRIM59, TRIM62, TRIM63, TRIM7, TROAP, TSC22D3, TTC34, TTF2, TTK, TTPAL, TTR, TUBA1C, TUBA8, TYMP, TYMS, UBALD2, UBC, UBE2C, UCK2, UCP3, UGCG, UGT3A1, UGT8, ULBP1, UNC13C, UPP1, UQCRHL, USP31, USP51, USP9Y, UTY, VCAN, VEGFA, VEGFD, VMO1, VSIG4, VTN, VWA5A, VWA7, WASF1, WBP1L, WDR62, WFIKKN1, WFIKKN2, WIPF3, WSCD1, XAF1, XBP1, XG, XPNPEP2, YIPF7, ZBED1, ZC3H12A, ZDHHC23, ZFAND5, ZFP36, ZIC1, ZIC4, ZNF385A, ZNF385D, ZNF501, ZNF503, ZNF648, ZNF684, ZNF750, ZNF831, ZNF835, ZNRF1, ZWINT

Column: Table12.xlsx-SM_Glc_su_total-Unnamed_0
Genes (401): ABCA4, ABCG1, ABHD16A, ABHD17C, ACAT1, ACOX1, ADAMTS3, ADARB2, ADGRL2, ADGRL3, ADSS1, AIF1L, ALAS1, ALAS2, ALDH2, ALDH4A1, ALDOA, ALKBH5, ANKRD23, ANKRD39, ANKRD50, ANKS1A, ANXA7, ARB2A, ARHGAP21, ARHGEF10L, ARHGEF28, ARL2, ARL4A, ARMCX2, ASS1, ATP5IF1, ATP5PD, ATP6V0A1, ATP6V1G2, BAG3, BBS12, BLM, BLVRB, BMP5, BOK, C18orf54, C20orf96, CA10, CACNA1H, CACNA2D2, CACNA2D3, CAMK2B, CAMK4, CARHSP1, CARM1, CCDC69, CCND3, CCNE1, CDC14A, CDC50B, CDK16, CDK5RAP1, CDYL2, CEBPG, CEP152, CHCHD2, CHD3, CHMP1B, CHP1, CIC, CLIP3, CMTM3, CMYA5, CNOT6L, CNTNAP2, COA1, COCH, COL4A3, COL4A4, COL5A2, COL5A3, COMMD6, COPS4, COQ2, CORO2B, COX5A, CRACD, CRP, CRY2, CS, CSDC2, CSDE1, CSNK1G3, CTDNEP1, CUTC, CX3CL1, CXCL13, CYC1, CYP1A1, CYP8B1, CYSTM1, DAB1, DACH1, DBN1, DCAF6, DCHS2, DCXR, DGKD, DHRS7B, DIPK1B, DIPK1C, DLGAP4, DNAH2, DPYSL5, DYRK1B, EDN3, EEF1A2, EIF4E3, EPB41L3, EPB42, EPOP, ETFB, ETNK2, EXOC3L1, FAM161A, FAM171A2, FAM171B, FAM240C, FANCB, FBXO5, FHOD1, FLG2, FLII, FLNC, FLYWCH1, FMR1, FN1, FN3K, FOS, FZD2, GADD45G, GALNT7, GHITM, GJC1, GLCE, GOLGA8B, GPR161, GPR37, GPR63, GPRASP3, GPRC5C, GPX7, GSG1, GSTP1, GYS1, H3C11, H4C13, HAT1, HBA1, HBA2, HBG2, HCN1, HDAC4, HDLBP, HEMGN, HLA-C, HMCES, HP, HSF4, HSPB7, ICA1L, IDI1, IDI2, IL17B, INHBA, INSRR, IPO13, ISG15, ITGA4, IWS1, JADE3, JSRP1, KCNA5, KCNT2, KCTD12, KIF18A, KIF1C, KIF5C, KLF13, KLF4, KLHL30, LAD1, LAMB1, LANCL2, LEF1, LIMA1, LLGL2, LRCH2, LRP12, LRRC3B, LRRN3, LSM10, LTK, LY6H, LZTFL1, MACROD1, MACROH2A1, MAP1B, MAP3K20, MAPK12, MARCHF2, MBOAT2, MDH2, MECOM, MEF2D, METTL21C, MEX3A, MINAR1, MINPP1, MIS18BP1, MLLT3, MMRN2, MN1, MRPS15, MRPS18A, MSI1, MSRB1, MTCL1, MTUS2, MYL4, MYO18B, N4BP3, NCOA1, NCOR2, NCS1, NDUFA2, NDUFB11, NDUFV1, NDUFV2, NEB, NRCAM, NTRK3, NUDT17, OAZ1, OCA2, OIP5, OLFM2, OSGIN1, P2RX1, PABIR2, PADI2, PAFAH2, PCBP1, PCMT1, PDLIM3, PFKP, PGF, PHACTR3, PHLDA3, PIP4K2A, PKHD1, PLPPR1, PLPPR4, POLA2, POLR3GL, PON2, POP7, POSTN, PPDPFL, PPM1E, PPP1R27, PPTC7, PRDX1, PRKAR1B, PRKAR2A, PRKRA, PRND, PRR32, PRXL2A, PSEN2, PSMB1, PSMB6, PSMC3IP, PSME1, PTP4A3, PVALEF, PYM1, R3HCC1L, RAB1B, RAB2B, RABL6, RAD23A, RALGPS2, RAMP1, RANBP6, RCBTB2, REEP2, REPS2, RFTN2, RGS3, RHOD, RHOQ, RNF44, RPRM, RPS10-NUDT3, RTL9, RYR1, S100A6, SAA1, SAA2, SCN11A, SCN7A, SCT, SDK2, SEC63, SELENOK, SEMA4D, SEPTIN4, SH2B2, SH3BP5, SHISA6, SKA3, SKP1, SLC12A2, SLC24A2, SLC25A24, SLC25A42, SLC29A4, SLC31A1, SLC4A1, SLITRK4, SLITRK6, SMAD3, SMAD6, SMAD9, SMIM5, SNCA, SNCG, SNN, SOD1, SOD3, SPHKAP, SPTBN2, SPTBN5, SRGAP2C, SRP54, SRPRA, ST6GALNAC3, STARD5, STK17B, STK32B, STK36, STK39, STMN1, STON1, STOX1, SUCLG2, SULT1E1, SYT11, TAFA4, TBC1D9, TCF7, TCP11L1, TENM1, TEX2, TFDP2, TGFB1I1, THG1L, THSD7A, TLCD5, TMCC2, TMEM14B, TMEM63B, TMTC1, TNFRSF25, TNN, TNNT2, TPRG1, TPT1, TRABD2B, TRAP1, TREX1, TRIM36, TRIM58, TRIQK, TUG1, TUSC3, TWF2, UGGT2, UQCC2, UQCRC2, UQCRFS1, USH2A, USP2, VASH1, VDAC1, WDR48, YPEL1, ZBTB4, ZNF124, ZNF280B, ZNF419, ZNF750, ZNF831, ZWILCH
